Gene lists read by software from the paper's tables and supplementary files (Rummagene). Names were converted to human gene symbols, whatever the organism studied; row order is not kept.

Genes (2191): AAGAB, AAMDC, ABCB1, ABCC5, ABCG1, ABHD6, ABRAXAS2, ABT1, ACADM, ACAP2, ACOT13, ACOX1, ACRBP, ACSL4, ACSS1, ACTA2, ACTB, ACTR10, ACTR5, ACTR6, ADA, ADAM10, ADAM28, ADAMTS10, ADAP1, ADARB1, ADAT1, ADGRE5, ADGRF3, ADH5, ADPGK, ADSL, AFAP1, AFF4, AFG2A, AFG2B, AGER, AGO2, AGPAT4, AHCTF1, AHDC1, AHI1, AHNAK, AIDA, AIF1, AIG1, AIP, AK9, AKR1C3, AKT2, AKT3, ALDH6A1, ALG1, ALG13, ALG5, ALKBH5, ALKBH6, ALMS1, ALOX5AP, AMFR, ANAPC11, ANAPC15, ANAPC2, ANAPC7, ANK3, ANKFY1, ANKHD1, ANKRD11, ANKRD12, ANKRD13A, ANKRD36, ANKRD39, ANKRD40, ANKRD49, ANKS1B, ANKZF1, ANP32B, ANXA2R, ANXA6, ANXA7, AP1AR, AP1B1, AP1S1, AP1S3, AP2B1, AP5M1, APAF1, APBA3, APEX1, APH1A, APOBEC3A, APOBEC3D, APOBEC3F, APP, APPL1, ARCN1, ARF1, ARF5, ARFIP1, ARGLU1, ARHGAP1, ARHGAP10, ARHGAP15, ARHGAP19, ARHGAP27, ARHGAP31, ARHGEF12, ARHGEF26, ARID2, ARID5A, ARL13B, ARL4A, ARL4C, ARL4D, ARL5A, ARL8A, ARMC10, ARMCX5, ARPC3, ARPC4-TTLL3, ARRDC1, ARV1, ASAH1, ASB3, ASCC3, ASH1L, ATAD2, ATE1, ATF2, ATF7IP2, ATG101, ATMIN, ATN1, ATP11C, ATP13A1, ATP13A2, ATP1B1, ATP5F1A, ATP5F1D, ATP5MC2, ATP5PD, ATP5PF, ATP6V0A2, ATP6V0D1, ATP6V1C1, ATP6V1E1, ATP6V1F, ATP6V1G1, ATRAID, ATRIP, ATXN7L3, AUP1, AURKAIP1, AVL9, AVPI1, AXIN1, AXL, AZI2, AZIN1, B2M, B3GALT6, B3GAT2, B3GAT3, B3GNT7, B4GALT5, B4GALT7, BABAM1, BAG1, BAG2, BANF1, BAP1, BATF, BAX, BAZ2A, BCAP29, BCAP31, BCKDK, BCL11B, BCL2A1, BCL2L1, BCL3, BCL7B, BCL9, BCLAF1, BCR, BFAR, BFSP1, BHLHE40, BIRC3, BKGD, BMI1, BNIP3, BNIP3L, BOLA2B, BORCS6, BPTF, BRD10, BRD2, BRD9, BRI3, BRIX1, BRK1, BRPF1, BST2, BTAF1, BTG2, BTN2A1, BTN2A2, BZW1, C11orf24, C11orf58, C12orf75, C14orf119, C15orf40, C15orf61, C1GALT1, C1GALT1C1, C1QBP, C1orf122, C1orf174, C2orf69, C5orf15, C5orf63, C6orf136, C6orf62, C9orf40, CACNA1A, CACUL1, CALCOCO2, CALHM6, CALM1, CALU, CAMK2G, CAP1, CAPN1, CAPN2, CAPRIN2, CAPZB, CARD6, CARS1, CASP8AP2, CASP9, CASS4, CBR1, CC2D1A, CCAR1, CCDC12, CCDC137, CCDC138, CCDC141, CCDC146, CCDC159, CCDC170, CCDC28A, CCDC28B, CCDC47, CCDC59, CCDC61, CCDC69, CCDC71L, CCDC80, CCDC82, CCDC85B, CCDC88C, CCDC90B, CCDC91, CCL4L2, CCL5, CCNC, CCND2, CCND3, CCNI, CCR1, CCS, CCT2, CCT3, CCZ1B, CD14, CD164, CD2, CD2AP, CD320, CD36, CD47, CD48, CD52, CD79B, CD99, CD99L2, CDC14A, CDC42, CDCA7, CDCA7L, CDH6, CDK11A, CDK16, CDK17, CDK19, CDK5RAP2, CDKAL1, CDKL1, CDKN1B, CDKN2D, CDPF1, CDV3, CEBPD, CELF1, CENPB, CEP290, CEP295, CEP350, CEP70, CEP78, CERK, CERKL, CETN3, CFAP20, CFAP410, CFL1, CFL2, CFP, CGAS, CHCHD10, CHCHD2, CHCHD3, CHD1, CHIC2, CHMP4A, CHMP4B, CHMP5, CHN2, CHORDC1, CHP1, CHRNB1, CHTOP, CHUK, CIMAP1B, CIRSR, CISH, CLASRP, CLCC1, CLCN3, CLDN11, CLEC12A, CLEC16A, CLEC2D, CLIC2, CLINT1, CLIP4, CLK2, CLN3, CLN6, CLP1, CMPK2, CMTM6, CNKSR3, CNOT2, CNOT4, CNP, CNPY3, CNST, CNTROB, COA3, COA4, COA7, COG2, COG7, COL6A3, COL8A1, COLGALT2, COLQ, COMMD2, COP1, COPB2, COPS5, COQ5, COQ9, COX16, COX19, COX5B, COX6A1, COX7A2, CPEB1, CPPED1, CPSF7, CRCP, CREG1, CRELD1, CRELD2, CRIP1, CRIPT, CRLS1, CRNKL1, CRY1, CRYBG1, CSE1L, CSF3R, CSKMT, CSNK1G1, CSNK2A1, CSNK2B, CST3, CTDSP1, CTNNBL1, CTU1, CUEDC2, CUL5, CWF19L2, CXCR4, CYB5A, CYB5R1, CYB5R3, CYBA, CYP2R1, CYREN, CYTIP, DAXX, DAZAP1, DAZAP2, DBI, DCAF10, DCTN4, DDB1, DDB2, DDHD2, DDX17, DDX19A, DDX21, DDX46, DDX5, DDX6, DDX60, DDX60L, DECR1, DEDD, DEF6, DEGS1, DEK, DELE1, DEMA1, DENND2D, DENND3, DENND4A, DFFA, DGCR6L, DGCR8, DGKZ, DGUOK, DHPS, DHX58, DIDO1, DLAT, DLST, DMAC1, DMTF1, DMWD, DNAAF2, DNAAF9, DNAJB2, DNAJB6, DNAJC19, DNAJC25, DNAL4, DNASE1, DNMBP, DOCK8, DOK6, DPH3, DPPA4, DRAP1, DRC8, DRG1, DSTN, DSTYK, DTX2, DTX3L, DUSP10, DUSP12, DUSP14, DUSP2, DUSP23, DYNC1I2, DYNLRB1, DYNLT1, DYRK4, EAPP, EBAG9, ECI2, EDARADD, EEA1, EED, EEF1A1, EEF1B2, EEF1D, EEF1G, EEF2, EFCAB11, EFEMP2, EFNA4, EFR3A, EHBP1, EHD1, EHD4, EI24, EID1, EID2B, EIF2AK1, EIF2AK2, EIF2B1, EIF2B5, EIF2S1, EIF2S2, EIF3E, EIF3F, EIF3K, EIF3L, EIF4A1, EIF4A2, EIF4B, EIF4EBP2, EIF4H, EIF5, EIF5A, EIF5B, EIPR1, ELOA, ELOF1, ELP3, EMC8, EMC9, EMSY, ENC1, ENDOD1, ENTPD1, ENTR1, ENTREP3, ENY2, EOGT, EPB41L4A, EPG5, EPHX2, EPHX4, EPSTI1, ERCC3, ERCC6, ERGIC2, ERV3-1, ESD, ESF1, ESRRA, ETFB, EVA1C, EXOC4, EXOC6B, EZH1, F11R, F8A1, FAAP20, FAF1, FAF2, FAM107A, FAM110A, FAM114A2, FAM117A, FAM120AOS, FAM13B, FAM149B1, FAM169A, FAM171B, FAM193A, FAM3C, FAM76B, FAM78A, FAM8A1, FASTKD4, FAU, FBP1, FBXL20, FBXL6, FBXO3, FBXO32, FBXO5, FBXO6, FBXO8, FBXW5, FBXW7, FCGRT, FCN1, FDFT1, FDX1, FDXR, FEM1C, FEN1, FERRY3, FES, FEZ1, FFAR2, FGD3, FGF23, FGF8, FGFBP2, FGFBP3, FGFR1, FGFR1OP2, FHIP2A, FHIP2B, FIGNL1, FIP1L1, FIRRM, FIS1, FKBP11, FKBP15, FKBP1A, FKBP3, FKBP5, FKBP8, FLAD1, FLII, FLNA, FMNL1, FMO5, FNIP1, FNTA, FOSB, FOSL2, FOXD2, FOXJ3, FOXN2, FOXN3, FOXO3, FPR1, FRG1, FRMD3, FRY, FTH1, FTSJ3, FUBP3, FURIN, FUS, FXR2, FXYD1, FYB1, FYN, GABARAP, GABPA, GADD45A, GADD45GIP1, GALK1, GALT, GAPDH, GART, GATA3, GBP1, GCC1, GCH1, GCLC, GDAP2, GEMIN6, GGA2, GGACT, GGCX, GGNBP2, GIGYF1, GIMAP1, GIMAP2, GIMAP4, GIMAP8, GIT2, GK, GLG1, GLIPR2, GLOD4, GLUD1, GMPPA, GMPS, GNA13, GNAI2, GNAQ, GNB2, GNG5, GNLY, GNPDA2, GNPNAT1, GNPTAB, GNS, GOLGA2, GOLM2, GOLT1B, GOPC, GPATCH1, GPATCH4, GPBP1, GPI, GPM6B, GPR183, GPR68, GPSM3, GRAMD1A, GRAMD2B, GRIPAP1, GRN, GRPEL1, GSDMD, GSE1, GSPT1, GSPT2, GSS, GTF2A2, GTF2B, GTF2E2, GTF2F2, GTF2H4, GTF2I, GTF3C6, GTPBP10, GTPBP6, GUK1, H1-10, H1-2, H1-3, H1-4, H2AC11, H2AC6, H2AJ, H2BC12, H3-3A, H3C10, H4C3, H4C5, H4C6, H4C8, HACD2, HACL1, HAPSTR1, HAUS5, HAUS6, HAX1, HBP1, HDAC2, HDAC3, HDAC6, HDDC3, HDGFL2, HELZ2, HERC1, HERC4, HERC5, HERC6, HERPUD2, HEXD, HGH1, HGSNAT, HIGD2A, HINT3, HIPK3, HIVEP2, HLA-E, HM13, HMGA1, HMGXB3, HMGXB4, HMOX1, HNRNPA1, HNRNPAB, HNRNPDL, HNRNPH2, HNRNPH3, HNRNPK, HNRNPL, HNRNPLL, HNRNPUL1, HOXB4, HOXC4, HPF1, HPS1, HSBP1, HSP90AA1, HSP90B1, HSPA4, HSPA6, HSPA9, HYCC2, HYI, ICAM2, ICE1, IDH3A, IER3IP1, IFI16, IFI27, IFI35, IFI44, IFI44L, IFI6, IFIT1, IFIT2, IFIT3, IFIT5, IFITM2, IFITM3, IFNAR1, IFRD1, IFT122, IGF2BP2, IGF2R, IKZF1, IKZF3, IL10RB, IL18R1, IL27RA, ILF3, ILKAP, IMPACT, ING4, INO80, INPP1, INPP4A, INPP5K, INSIG1, INTS5, INTS8, IP6K1, IPCEF1, IPO9, IQSEC1, IREB2, IRF1, IRF2, IRF2BP1, IRF3, IRF7, IRF9, ISCA1, ISCU, ISG15, ISG20, ISOC2, ITGAM, ITGB2, ITK, ITPR2, ITPRIPL1, IVD, IWS1, JAGN1, JAKMIP2, JARID2, JAZF1, JCHAIN, JMJD6, JPT1, JPT2, KANSL2, KAT2A, KATNA1, KATNB1, KATNBL1, KBTBD2, KBTBD6, KCNE4, KCNK12, KCNMB1, KCTD13, KCTD20, KCTD6, KCTD7, KDM1B, KDM4B, KHNYN, KIAA0232, KIAA1191, KIF16B, KIF21A, KIF21B, KIF2A, KIF5B, KIFAP3, KIFC3, KLF13, KLF2, KLF3, KLF6, KLHDC2, KLHL20, KLHL28, KLRC2, KMT2D, KNTC1, KPNB1, KRCC1, KRT2, KXD1, LAMTOR1, LAMTOR2, LAP3, LAPTM4A, LAPTM5, LARS1, LASP1NB, LATS1, LAX1, LBHD1, LBR, LCMT1, LCP1, LDHA, LEMD3, LGALS9, LIG3, LIN37, LIPE, LITAF, LMNB1, LMNB2, LMO4, LNPEP, LPAR4, LPCAT1, LPCAT4, LPGAT1, LPIN2, LRCH3, LRPPRC, LRRC37B, LRRC61, LRRFIP1, LSM10, LSM2, LSM4, LSM5, LSP1, LSS, LST1, LTN1, LY6E, LY75, LY9, LYPLA1, LYPLAL1, LYRM1, LYRM4, LYST, LYZ, LZTFL1, MAB21L3, MAD2L1, MAD2L1BP, MADD, MAEA, MAGOH, MAGOHB, MALSU1, MAN1A1, MAN2B1, MAP1LC3B, MAP1S, MAP2K4, MAP3K14, MAP3K8, MAP4K5, MAP7D1, MAPK1, MAPK13, MAPK14, MAPK1IP1L, MAPKAP1, MAPKAPK3, MAPRE1, MARCHF2, MARCHF7, MARCHF8, MARF1, MARK3, MATK, MBD1, MBNL1, MBOAT7, MCM3AP, MCTP2, MDFIC, MDH2, MDP1, MED11, MED16, MED18, MED19, MED31, MED4, MEGF9, MEN1, MESD, METRNL, METTL13, MFSD1, MFSD11, MGAT4A, MGME1, MGRN1, MGST2, MIB1, MICB, MID1IP1, MIEF1, MIPOL1, MITD1, MIXL1, MKRN1, MLLT6, MLYCD, MMAB, MMD, MNDA, MNT, MOAP1, MOB3A, MOB3C, MON2, MORF4L2, MOSPD3, MPDU1, MPHOSPH8, MPST, MR1, MRE11, MRFAP1, MRPL1, MRPL11, MRPL14, MRPL18, MRPL19, MRPL20, MRPL45, MRPL51, MRPL52, MRPL58, MRPS12, MRPS17, MRPS18B, MRPS18C, MRPS21, MRPS22, MRPS26, MRPS28, MRPS31, MRPS33, MRPS7, MS4A6A, MSANTD2, MSH5, MSL1, MSL3, MSMO1, MSN, MT-CO1, MT-CO2, MT-CO3, MT-CYB, MT-ND1, MT-ND4, MTA2, MTBP, MTCH2, MTDH, MTERF4, MTFR1L, MTHFD2, MTHFD2L, MTHFSD, MTLN, MTMR12, MTMR4, MTPAP, MX1, MX2, MYBL1, MYCBP2, MYDGF, MYG1, MYH9, MYL12B, MYL6B, MYLIP, MYO10, MYO15A, MYO1D, MYO1E, MYO1G, MYPOP, MZT2A, MZT2B, N4BP1, N4BP2L2, NAA25, NACA, NAGK, NAGPA, NAIP, NAT9, NBDY, NBPF1, NCAPH2, NCBP2AS2, NCF1, NCF2, NCK2, NCKAP5L, NCOA2, NCOA4, NCOA7, NDOR1, NDRG1, NDRG3, NDUFA10, NDUFA11, NDUFAF1, NDUFAF2, NDUFAF3, NDUFAF5, NDUFAF8, NDUFB11, NDUFB3, NDUFB4, NDUFB5, NDUFB8, NDUFC2, NDUFS2, NDUFV1, NDUFV3, NEDD1, NEDD4, NEGR1, NEK6, NEK7, NELFA, NEMP2, NEU1, NEUROD2, NEXN, NFAT5, NFATC2, NFATC2IP, NFATC3, NFKBIB, NFKBIL1, NHP2, NICOL1, NIFK, NINJ1, NIP7, NIPAL3, NIPSNAP2, NIPSNAP3A, NKTR, NME3, NME6, NMI, NMRAL1, NMT1, NOC3L, NOL4L, NOL6, NOL8, NOP10, NPTN, NR1D2, NR3C1, NR4A2, NSD1, NSL1, NSMCE3, NSUN6, NT5C2, NTHL1, NUAK1, NUBP2, NUCLEOLIN, NUDC, NUDCD1, NUDT1, NUDT15, NUDT18, NUP133, NUP160, NUP37, NUP42, NUP50, NXF1, OAS1, OAS2, OAS3, OASL, OAZ1, OCIAD1, ODF2L, OGA, OGDH, OGT, OLA1, OR10G3, OR14J1, OR1I1, ORC5, ORMDL1, OSBP, OSER1, OSGEP, OSGEPL1, OSGIN2, OSM, OST4, OTUD7A, OXCT1, OXLD1, P2RY8, P4HTM, PA2G4, PABPC1, PABPC4, PABPN1, PACC1, PAK2, PALM2AKAP2, PANK2, PARP1, PARP10, PARP12, PARP14, PARP8, PARP9, PARPBP, PARVG, PATL1, PATL2, PBRM1, PCBP1, PCBP2, PCDH9, PCDHB1, PCIF1, PCK2, PCM1, PCMT1, PCNP, PCSK7, PCYOX1L, PCYT1A, PCYT2, PDCD2, PDCL3, PDE12, PDE6A, PDE8A, PDGFA, PDHA1, PDHX, PDIA3, PDIA4, PDIA6, PDLIM2, PDXP, PDZD11, PEDS1, PELI1, PER1, PER2, PEX14, PFDN1, PFDN4, PGAM1, PGAP3, PGBD2, PGK1, PGM3, PHACTR2, PHACTR4, PHF1, PHF11, PHF12, PHF20L1, PHF7, PHLDA1, PHLPP1, PHPT1, PHTF2, PHYHD1, PIAS2, PIAS3, PIGBOS1, PIGK, PIGM, PIGP, PIGS, PIGT, PIK3AP1, PIK3CD, PIK3CG, PIM1, PIN1, PINK1, PIP4K2C, PIP5K1C, PITPNB, PJA1, PKD1, PKM, PKNOX1, PLAAT2, PLAG1, PLBD1, PLCB1, PLCB2, PLEKHA5, PLEKHJ1, PLEKHO1, PLEKHO2, PLGRKT, PLPP5, PLSCR1, PMPCB, PNP, PNPLA7, POFUT4, POLA1, POLA2, POLD4, POLG2, POLH, POLR1E, POLR2A, POLR2C, POLR2F, POLR2G, POLR3D, POLR3F, POMGNT1, POP4, PPIH, PPIL1, PPM1B, PPM1K, PPP1R10, PPP1R3E, PPP2CA, PPP2R5A, PPP2R5B, PPP3CA, PPP4C, PPP4R2, PPT2, PPTC7, PRDM2, PRDX4, PREB, PREPL, PRKACA, PRKAR1A, PRKCA, PRKCB, PRKCH, PRKCSH, PRKCZ, PRMT2IP, PRPF19, PRPF3, PRPF31, PRPF8, PRRC1, PRRC2A, PRRC2C, PRRG3, PRSS23, PRSS57, PRXL2A, PRXL2C, PSD, PSMA1, PSMA2, PSMA4, PSMA5, PSMA7, PSMB7, PSMB8, PSMC1, PSMC2, PSME1, PSME2, PSME3IP1, PSME4, PSMG3, PTCD3, PTGES2, PTGR2, PTMA, PTOV1, PTPN18, PTPN2, PTPN22, PTPN4, PTPN6, PTPN7, PTPN9, PTPRA, PTPRN2, PTRHD1, PTS, PTTG1IP, PUM1, PUS10, PWP1, PYROXD2, QRICH1, QTMAN, R3HCC1L, R3HDM4, RAB1B, RAB22A, RAB29, RAB30, RAB39B, RAB3A, RAB3D, RAB40C, RAB5B, RAB6A, RAB7A, RAB8A, RAB8B, RABGAP1, RABGGTB, RAC2, RACK1, RAD23A, RAD54L2, RALB, RALBP1, RALGAPA2, RALGDS, RAN, RAP1GAP2, RASSF3, RASSF7, RBBP4, RBBP6, RBCK1, RBIS, RBL1, RBL2, RBM12, RBM19, RBM27, RBM3, RBM34, RBM4B, RBM6, RBM7, RBMS1, RBMS2, RBSN, RBX1, RC3H1, RC3H2, RCC1L, RCE1, RCN1, RCOR3, REL, RELCH, RELT, RER1, RETREG2, REV1, REXO1, REXO2, RFC1, RFC5, RFFL, RFNG, RGS14, RGS17, RGS19, RGS2, RHEB, RHOA, RHOB, RHOBTB3, RHOC, RICTOR, RIGI, RIMOC1, RINL, RIOX1, RIPK1, RIPK2, RLIG1, RNASEK, RNF11, RNF126, RNF146, RNF152, RNF170, RNF31, RNF38, RNF40, RNF44, RNF5, RNF7, RNPEPL1, RO60, RORA, RPA1, RPA2, RPAIN, RPGRIP1L, RPH3AL, RPL10, RPL10A, RPL11, RPL14, RPL15, RPL18, RPL18A, RPL19, RPL23, RPL26, RPL28, RPL29, RPL3, RPL30, RPL35, RPL36, RPL5, RPL6, RPL7A, RPL9, RPP21, RPP25L, RPP38, RPS11, RPS12, RPS13, RPS14, RPS15, RPS15A, RPS19, RPS2, RPS21, RPS23, RPS27A, RPS27L, RPS3, RPS5, RPS6, RPS6KA1, RPS6KA3, RPS6KA6, RPS8, RPS9, RPSA, RPTOR, RPUSD3, RRAGA, RRAGC, RRAS2, RRBP1, RRM2, RRP9, RSAD2, RSBN1, RSPRY1, RSRC1, RTP4, RUNX3, RWDD1, S100A11, S100A12, S100A4, S100A8, S100A9, S100B, S100PBP, S1PR4, SAAL1, SAFB, SAFB2, SAG, SAMD1, SAMD3, SAMD9, SAMD9L, SAMHD1, SAP130, SAP18, SAP30BP, SAR1B, SCAI, SCAMP1, SCAMP3, SCIMP, SCLT1, SCUBE1, SCYL3, SDAD1, SDC4, SDE2, SDF2, SDHAF2, SEC24B, SEC24D, SEC62, SEC63, SECISBP2, SEH1L, SELENOH, SEM1, SEMA4D, SENP5, SENP6, SEPTIN6, SEPTIN9, SERF1B, SERINC1, SERPINB1, SERTAD2, SESN1, SETD2, SETD5, SETDB2, SF3A1, SF3B2, SF3B4, SF3B5, SH2D1A, SH2D1B, SH2D3A, SH2D3C, SH3BGRL, SH3BGRL3, SH3BP5, SH3GLB1, SHFL, SHISA5, SHLD3, SHOC2, SIAH1, SIAH2, SIGIRR, SIK3, SIPA1, SIRT1, SKIC2, SKIL, SLAMF6, SLAMF7, SLC10A3, SLC12A6, SLC16A7, SLC23A2, SLC25A11, SLC25A19, SLC25A22, SLC25A25, SLC25A33, SLC25A40, SLC25A42, SLC25A43, SLC25A48, SLC25A5, SLC25A6, SLC26A11, SLC26A2, SLC27A4, SLC29A3, SLC30A4, SLC35A5, SLC38A7, SLC38A9, SLC39A1, SLC39A3, SLC39A9, SLC41A3, SLC44A2, SLC48A1, SLC52A2, SLF1, SLFN5, SLK, SLU7, SMAD3, SMAP1, SMARCA2, SMARCC2, SMARCD1, SMARCE1, SMC6, SMCHD1, SMCO4, SMDT1, SMG7, SMIM13, SMIM19, SMIM29, SMIM30, SMNDC1, SMPD1, SNAPC3, SNAPC5, SNAPIN, SNIP1, SNRK, SNRNP200, SNRPB2, SNRPD2, SNRPE, SNRPF, SNRPN, SNX18, SNX3, SNX6, SOAT1, SOD1, SORL1, SOS1, SP100, SP110, SP3, SPACA9, SPAST, SPATA13, SPATA2, SPATA6L, SPATS2L, SPCS3, SPEN, SPG7, SPHK1, SPI1, SPIDR, SPNS3, SPPL3, SPRYD7, SPTAN1, SRGAP1, SRGAP2, SRGAP2B, SRPK2, SRPRB, SRSF10, SRSF8, SS18, SS18L1, SSB, SSBP3, SSH1, SSNA1, SSR2, SSR3, SSX2IP, ST7, STAG3, STAMBP, STARD3, STARD7, STAT2, STAT5B, STAU2, STING1, STK10, STK16, STK17A, STK17B, STK4, STOML2, STRADA, STRN, STUB1, STX7, STXBP2, STXBP3, STYXL1, SUGP1, SUMO2, SUMO3, SURF1, SWAP70, SYK, SYNE1, SYNGR1, SYNRG, SYPL1, SYT5, TAB1, TAF1C, TAF1D, TAF6, TALDO1, TAP1, TAP2, TARDBP, TBC1D10A, TBC1D10B, TBC1D32, TBC1D5, TBCA, TBKBP1, TBL1X, TBX21, TCAF1, TCAF2, TCAIM, TCEA1, TCERG1, TCF20, TCF25, TCF4, TCF7L2, TCHP, TCP1, TCTA, TDG, TDP1, TECPR1, TEDC1, TEN1, TENT2, TENT5A, TENT5C, TFAP4, TFDP1, TFDP2, TGFBR1, TGFBR2, TGFBR3, TGS1, THAP2, THBS1, THEM4, THEM6, THG1L, THYN1, TIMM10B, TIMM17A, TIRAP, TLE4, TLN1, TM9SF3, TMBIM6, TMCC1, TMED1, TMED2, TMED3, TMED4, TMEM109, TMEM11, TMEM123, TMEM126A, TMEM131L, TMEM138, TMEM140, TMEM141, TMEM147, TMEM14C, TMEM160, TMEM165, TMEM167A, TMEM167B, TMEM184B, TMEM185B, TMEM212, TMEM218, TMEM229B, TMEM245, TMEM248, TMEM250, TMEM259, TMEM267, TMEM35B, TMEM50A, TMEM60, TMEM63A, TMEM87B, TMEM94, TMF1, TMIGD2, TMTC4, TMX2, TNFAIP3, TNFRSF10B, TNFRSF25, TNFRSF9, TNFSF10, TNFSF14, TNIP2, TNK2, TNKS2, TOB1, TOB2, TOP1, TOR1A, TOR1AIP2, TOX4, TP53, TP53BP1, TPGS2, TPM3, TRA2A, TRADD, TRAF3IP2, TRAPPC1, TRAPPC14, TRAPPC3, TRAPPC3L, TRDMT1, TRIB3, TRIM22, TRIM25, TRIM3, TRIM38, TRIM5, TRIM56, TRIM69, TRIM73, TRIP11, TRIR, TRMO, TRMT10B, TRMT11, TRMT112, TRMT1L, TRNAU1AP, TRPC4AP, TRPT1, TRUB1, TRUB2, TSC22D1, TSEN54, TSHZ1, TSLIG3A, TSPAN17, TSPAN4, TSPYL1, TSPYL2, TSPYL4, TSR3, TST, TTC1, TTC13, TTC14, TTC17, TTC19, TTC38, TTC7A, TTC9C, TTI1, TTL, TTPAL, TUBA1B, TUBB2A, TUSC2, TWF1, TXK, TXNDC12, TXNDC15, TXNDC9, TXNL4A, TYMP, U2AF1, U2AF2, UBAC2, UBASH3B, UBB, UBE2D1, UBE2E3, UBE2F, UBE2J1, UBE2J2, UBE2L6, UBE2N, UBE2W, UBE3C, UBFD1, UBL5, UBL7, UBN1, UBOX5, UBQLN2, UBR2, UBR5, UBXN4, UBXN8, UCP2, UGCG, UGP2, UHMK1, UMPS, UNC119B, UNC50, UNK, UNKL, UPF1, UPF2, UPF3B, UQCC2, UQCC5, UQCRC2, URB2, URM1, USB1, USF2, USO1, USP11, USP12, USP18, USP21, USP22, USP24, USP33, USP38, USP42, USP49, USP54, USP7, USP9Y, USPL1, UTP11, UTP23, UXS1, UXT, VAMP1, VAMP2, VAT1, VLDLR, VMAC, VMP1, VNN2, VPS18, VPS26A, VPS28, VPS35, VPS36, VPS45, VPS4B, VPS52, VPS54, VPS72, VRK2, VRK3, VSIR, VTI1A, WAS, WDFY2, WDR12, WDR27, WDR35, WDR37, WDR43, WDR44, WDR45, WDR47, WDR55, WHAMM, WIPF1, WIPI1, XAF1, XPC, XPNPEP1, XPO1, XRN1, YAF2, YARS2, YBX1, YEATS2, YIF1B, YIPF1, YKT6, YLPM1, YPEL1, YTHDF2, YWHAE, YWHAH, YWHAZ, ZBED1, ZBP1, ZBTB1, ZBTB25, ZBTB34, ZBTB44, ZC3H12D, ZC3H13, ZC3H14, ZC3H6, ZC3H7B, ZC3H8, ZCCHC2, ZCRB1, ZDHHC24, ZDHHC4, ZDHHC7, ZEB2, ZFAND2A, ZFAND3, ZFAND6, ZFPL1, ZFYVE26, ZGRF1, ZKSCAN5, ZKSCAN7, ZMAT1, ZMAT3, ZMAT4, ZMIZ1, ZMYM4, ZNF134, ZNF136, ZNF14, ZNF140, ZNF141, ZNF143, ZNF146, ZNF17, ZNF202, ZNF207, ZNF217, ZNF22, ZNF224, ZNF232, ZNF266, ZNF268, ZNF275, ZNF277, ZNF280B, ZNF286A, ZNF296, ZNF302, ZNF317, ZNF326, ZNF333, ZNF335, ZNF337, ZNF346, ZNF350, ZNF394, ZNF397, ZNF408, ZNF428, ZNF430, ZNF440, ZNF442, ZNF460, ZNF483, ZNF490, ZNF496, ZNF500, ZNF507, ZNF524, ZNF525, ZNF529, ZNF530, ZNF563, ZNF571, ZNF574, ZNF585A, ZNF585B, ZNF592, ZNF593, ZNF611, ZNF621, ZNF626, ZNF644, ZNF649, ZNF654, ZNF672, ZNF681, ZNF687, ZNF69, ZNF700, ZNF706, ZNF746, ZNF747, ZNF778, ZNF783, ZNF790, ZNF791, ZNF793, ZNF808, ZNF83, ZNF830, ZNF836, ZNF841, ZNF92, ZNRF2, ZSWIM6, ZSWIM7
Column: 13059_2024_3237_MOESM3_ESM.xlsx-Table_S7-Mixed_TDEseq_scMerge-Table_S7_Real_data_4_temporal_expression_gene_list

Genes (1212): ABCB1, ABCB10, ABHD17B, ABHD6, ABLIM1, ABT1, ACAP2, ACER3, ACTA2, ADAMTS10, ADSS2, AFG2A, AGO2, AHNAK, AIF1, AK6, AKIRIN2, AKT2, ALG13, ALG6, ALYREF, ANKHD1, ANKRD13A, ANKRD26, ANKS1B, ANKS3, ANTKMT, AP3D1, AP5Z1, APAF1, APOBEC3A, APOBEC3F, APP, APPBP2, AREL1, ARF6, ARFIP1, ARGLU1, ARHGAP19, ARHGEF12, ARHGEF18, ARHGEF26, ARHGEF7, ARID2, ARID3B, ARL4C, ARL6IP4, ARMC10, ARMC8, ASAH1, ASF1A, ASH1L, ATG13, ATP13A1, ATP13A2, ATP1B1, ATP2B1, ATP5F1D, ATP5F1E, ATP5MC2, ATP5ME, ATP5MF, ATP5MG, ATP5MK, ATP5PD, ATP5PF, ATP6V0C, ATP6V1G1, ATP8A1, ATP9B, ATRIP, AURKAIP1, AVPI1, AZI2, AZIN1, B2M, B3GALT6, B3GNT7, B4GALNT2, BANP, BATF, BAX, BAZ2A, BBLN, BBS2, BCAP29, BCL11B, BCL2, BCL2A1, BCL7C, BCLAF1, BFAR, BHLHE40, BMAL1, BNIP1, BNIP3L, BOD1L1, BORCS7, BRAP, BRD10, BRD2, BRWD1, BTAF1, BTBD2, BTG2, BTN2A1, BZW1, C16orf54, C19orf53, C1GALT1, C1orf122, C1orf174, C1orf21, C2CD5, C2orf69, C6orf62, CAB39, CACNA1A, CALM2, CAMK2G, CAPZA2, CARS2, CASP8AP2, CASR, CASS4, CBR4, CCDC138, CCDC141, CCDC146, CCDC157, CCDC59, CCDC61, CCDC85B, CCDC90B, CCNI, CCNL2, CCR1, CCZ1B, CD14, CD37, CD55, CD96, CD99, CDC42SE1, CDH6, CDK11A, CDK17, CDK9, CDKN1B, CDKN2D, CDV3, CELF1, CEMIP2, CENPQ, CEP120, CEP76, CEP78, CFAP210, CFAP97, CFL2, CFP, CGAS, CHCHD10, CHD1, CHIC2, CHMP1B, CHMP4A, CHST7, CIMAP1B, CIRBP, CIRSR, CLASP1, CLDND1, CLEC16A, CLEC2D, CLIP4, CLK2, CLK4, CLN3, CLP1, CMPK2, CNOT11, CNOT2, COL6A3, COL8A1, COLGALT2, COMMD2, COMMD6, COPS8, COPS9, COQ10B, COX11, COX19, COX4I1, COX5B, COX6B1, COX6C, COX7A2, COX7C, COX8A, CPEB4, CRBN, CREG1, CREM, CRLS1, CRNKL1, CRY1, CSDE1, CSF3R, CSNK1G3, CSNK2A1, CSNK2B, CST3, CTDSP2, CTU1, CXCR4, CYB561A3, CYB5R1, CYBA, CYTIP, DAD1, DAZAP1, DAZAP2, DCBLD1, DCTN4, DCTN6, DDI2, DDIT4, DDX19A, DDX19B, DDX24, DDX5, DDX55, DDX6, DDX60, DDX60L, DEK, DENND3, DENND4A, DERL1, DGKZ, DGUOK, DHCR7, DHRS1, DHX29, DIDO1, DMTF1, DNAAF2, DNAJA3, DNAJB1, DNAJB6, DNAJC5, DNASE1, DPPA4, DSTYK, DTX3L, DUS3L, DUSP10, DUSP11, DUSP2, DYNC1I2, DYNLT1, EAPP, EBAG9, EBPL, ECD, ECI1, ECI2, EDRF1, EEA1, EEF1A1, EEF1B2, EEF2, EFHC1, EHBP1, EHBP1L1, EHD4, EID2B, EIF1, EIF1AD, EIF1B, EIF2A, EIF2AK2, EIF2S2, EIF3F, EIF3K, EIF3L, EIF4A1, EIF4A2, EIF4B, EIF4E3, EIF4EBP2, EIF5, ELF1, ELL, ELOA, ELOB, EMC9, EML3, ENC1, EPHX2, EPS8L1, EPSTI1, ERC1, ERCC5, ERCC6, ERGIC2, ESCO1, ESRRA, ETV3, EXOC2, EZH1, FAAP20, FAM117A, FAM13B, FAM169A, FAM50A, FAM89B, FASTKD5, FBXL20, FBXL6, FBXO7, FBXO8, FBXW5, FEM1C, FFAR2, FGF23, FGFR1OP2, FKBP3, FKBP5, FKBP8, FMNL1, FOSL2, FOXJ3, FOXN2, FOXN3, FOXP1, FPR1, FRG1, FRK, FRMD3, FRY, FSAF1, FSD1, FTH1, FYB1, FYRD1, GABARAP, GABARAPL1, GALC, GALK1, GALNT3, GAPDH, GBP1, GCNA, GGNBP2, GIMAP2, GIMAP8, GIT2, GLG1, GLS, GLTP, GNB2, GOLT1B, GOPC, GPATCH4, GPBP1, GPHN, GPI, GPLD1, GPR171, GPS2, GSTP1, GTF2B, GTF2F2, GTF3C1, GTPBP10, GTPBP6, GTPBP8, H1-10, H1-2, H1-3, H1-4, H2AC6, H2AZ2, HAUS3, HBP1, HCST, HDAC4, HDHD2, HELB, HELZ, HELZ2, HERC5, HERC6, HEXA, HGH1, HIGD2A, HIKESHI, HINT1, HINT3, HIVEP1, HLA-E, HLCS, HMBOX1, HMGA1, HMGXB3, HNRNPA0, HNRNPA1, HNRNPAB, HNRNPH3, HNRNPUL1, HSD17B11, HSP90AA1, HSPA9, HUS1, ICE1, IER2, IER3IP1, IFI16, IFI27, IFI44, IFI44L, IFI6, IFIH1, IFIT1, IFIT2, IFIT3, IFITM3, IFNGR1, INO80D, INPP1, INSIG1, INTS15, IPCEF1, IQGAP2, IQSEC1, IREB2, IRF1, IRF2BP2, IRF7, IRF9, IRS2, ISCA1, ISG15, ISG20, ITGA2B, ITGA4, ITGAM, ITK, ITM2B, ITPR1, JARID2, JAZF1, JCHAIN, JMJD1C, JMJD6, JOSD1, JPT2, JUNB, KANSL2, KBTBD2, KCNA3, KCNE4, KCNK12, KDM1B, KDM3A, KDSR, KIAA0319L, KIAA0513, KIF2A, KIF5B, KIZ, KLF12, KLF13, KLF2, KLF3, KLHDC2, KLHL20, KLHL24, KLHL28, KLHL7, KLRC2, KMT2A, KMT2D, KMT2E, KRCC1, KRT2, LAPTM4A, LARS1, LASP1NB, LATS1, LDHA, LEPROTL1, LITAF, LMBR1, LMBR1L, LMNB1, LMNB2, LPCAT1, LRBA, LRCH3, LRPPRC, LRRC59, LSM5, LSM7, LSS, LST1, LUC7L3, LY6E, MACO1, MAD2L1BP, MADD, MAN2A2, MAN2B1, MANBA, MANEA, MAP1LC3B, MAP2K6, MAP3K8, MAPK1IP1L, MAPKAP1, MAPRE1, MARCHF2, MARCHF3, MARCHF5, MBD5, MCM3AP, MCTP2, MDM4, MDP1, MED18, MED19, MED21, MED6, MEN1, METRNL, MFAP3, MFHAS1, MFSD11, MGAT4A, MGRN1, MID1IP1, MIEF1, MITD1, MKI67, MLLT10, MLYCD, MNDA, MNT, MOAP1, MOB3C, MORF4L1, MOSPD3, MPHOSPH8, MPST, MRFAP1, MRPL1, MRPL10, MRPL14, MRPL18, MRPL36, MRPL51, MRPL52, MRPS18B, MRPS21, MRPS26, MRPS28, MRPS31, MRPS33, MS4A6A, MSL3, MSRB2, MT-CO1, MT-CO2, MT-CO3, MT-CYB, MT-ND4, MTERF4, MTF2, MTFP1, MTMR4, MTRR, MX1, MX2, MYBL1, MYCBP2, MYH9, MYL6, MYNN, MYPOP, MZT2A, MZT2B, N4BP2L2, NAA25, NAA38, NACA, NAMPT, NAP1L5, NCF2, NCOA2, NCOA7, NDRG1, NDUFA1, NDUFA3, NDUFAF1, NDUFAF8, NDUFB1, NDUFB2, NDUFB3, NDUFB9, NDUFC2, NDUFS5, NDUFV3, NEDD1, NEDD8, NEGR1, NEK7, NEXN, NFATC3, NFE2L2, NHP2, NICOL1, NIP7, NME3, NMI, NMT1, NOL10, NONO, NOP10, NOP16, NOP56, NR1D2, NR3C1, NR4A2, NR4A3, NSA2, NSFL1C, NSUN6, NT5C2, NT5C3A, NT5DC1, NUCLEOLIN, NUDT19, NUP133, NUP160, NUP42, NUP50, OARD1, OAS1, OAS2, OAS3, OASL, OGA, OGFOD1, OGG1, OGT, OR14J1, OSER1, OSGEPL1, OST4, OXCT1, P2RY8, PABPC1, PAFAH1B3, PAIP2, PALM2AKAP2, PANK2, PAPOLA, PARP12, PARP14, PARP9, PARVG, PATL1, PATL2, PBRM1, PBXIP1, PCBP1, PCBP2, PCGF1, PDCD2, PDCL3, PDE12, PDE4B, PDE4D, PDS5B, PDXP, PEAK3, PEDS1, PELI1, PER1, PFDN5, PFDN6, PFN1, PGP, PGS1, PHACTR2, PHACTR4, PHF1, PHF12, PHF21A, PHF3, PHF7, PHLDA1, PHLPP1, PHPT1, PIAS1, PIGBOS1, PIGT, PIK3CG, PIK3R1, PIN4, PINK1, PINX1, PIP4K2C, PITHD1, PLBD1, PLEKHA5, PLEKHO1, PLSCR1, PNN, PNPLA8, PNPT1, POFUT2, POLR1C, POLR2A, POLR2L, POLR2M, PPIL6, PPM1D, PPM1K, PPP1CB, PPP1R16B, PPP2R3C, PPP2R5A, PPP2R5C, PPP3CA, PPP6C, PPT2, PRDM2, PRDX5, PRELID1, PRKAR1A, PRKCA, PRKCB, PRKCH, PRMT2IP, PRPF39, PRPF8, PRPS1, PRRC2B, PRSS57, PSD, PSMA1, PSMC2, PSME4, PSMG1, PSTK, PTCD3, PTGER4, PTMA, PTOV1, PTP4A1, PTP4A2, PTPN18, PTPN23, PTPN4, PTPN7, PTPN9, PTPRA, PTPRE, PTRHD1, PTS, PUM1, PUM3, PYHIN1, QRICH1, QRSL1, QTMAN, RAB10, RAB22A, RAB3D, RAB5B, RAB6A, RABGAP1, RABGAP1L, RABGGTB, RAC1, RACK1, RAD21, RALGAPA1, RALGDS, RASA2, RASA4, RASAL3, RASSF3, RASSF7, RBBP4, RBIS, RBKS, RBM12, RBM19, RBM3, RBM48, RBM6, RBM7, RBMS1, RBMX, RBSN, RBX1, RC3H2, RCC1L, RCC2, RCE1, RCL1, RCN1, REEP6, REL, RELL1, RETREG2, RFC1, RFC5, RFFL, RGS1, RGS19, RGS2, RHEB, RHOA, RHOH, RICTOR, RIGI, RIMOC1, RIOK2, RNASEH2C, RNF11, RNF115, RNF157, RNF168, RNF187, RNF19A, RNF40, RNF6, RNF7, RNLS, RNPEPL1, ROMO1, RPGRIP1L, RPL10, RPL10A, RPL12, RPL14, RPL15, RPL18, RPL22, RPL26, RPL27, RPL28, RPL29, RPL3, RPL31, RPL32, RPL35, RPL36, RPL37, RPL37A, RPL7A, RPL9, RPLP0, RPLP1, RPP21, RPS11, RPS15, RPS18, RPS19, RPS2, RPS27L, RPS5, RPS6, RPS6KA6, RPS8, RPS9, RPSA, RRAGC, RRAS2, RSAD2, RSL24D1, S100A10, S100A11, S100A12, S100A4, S100A8, S100A9, S100PBP, S1PR4, SAC3D1, SAFB2, SAG, SAMD9, SAMD9L, SARAF, SAT1, SC5D, SCOC, SDC4, SDCBP, SDE2, SEC24B, SEC62, SEC63, SECISBP2, SELENOH, SELENOK, SEM1, SEMA4D, SEPTIN9, SERF2, SERINC1, SERTAD1, SERTAD2, SERTAD3, SETD2, SETD5, SF3A1, SF3B4, SFI1, SGMS1, SH2D1B, SH2D3C, SH3BGRL3, SHOC2, SIAH2, SKIL, SLA2, SLAMF6, SLC16A11, SLC16A7, SLC1A5, SLC25A19, SLC25A32, SLC25A33, SLC25A37, SLC25A48, SLC25A6, SLC2A3, SLC30A4, SLC35E4, SLC38A1, SLC41A3, SLC7A5, SLF1, SLFN12, SLFN5, SLX4, SMARCD1, SMC6, SMCHD1, SMCO4, SMDT1, SMIM30, SMNDC1, SNF8, SNRK, SNRNP27, SNRPD2, SNRPE, SNX18, SNX2, SNX3, SORL1, SOS1, SOX4, SP100, SP110, SP3, SPACA9, SPATA17, SPATA2, SPATS2L, SPG11, SPRYD4, SPTAN1, SRGAP2, SRGN, SRM, SRPK2, SRSF11, SRSF5, SRSF9, SS18, SS18L1, SSBP4, SSH1, SSNA1, ST3GAL1, ST6GALNAC6, STAG3, STARD7, STAT4, STAU2, STK17B, STK4, STMP1, STT3A, STUB1, SUGP1, SUMO2, SUPV3L1, SYNE1, SYNE2, SYNRG, TAF1, TAF13, TAF1D, TAP2, TBC1D5, TBKBP1, TBP, TBX21, TC2N, TCAF2, TCEA2, TCF25, TCF7L2, TENT2, TENT4B, TENT5A, TENT5C, TEP1, TERF1, TF, TFDP1, TGDS, TGFBR2, TGFBR3, TGS1, THBS1, THOC1, THUMPD1, TIAL1, TIMM10B, TIMM13, TIMM23B, TLE4, TLR1, TM9SF4, TMEM123, TMEM14A, TMEM167A, TMEM167B, TMEM187, TMEM192, TMEM248, TMEM250, TMEM259, TMEM260, TMEM60, TMEM62, TMEM87A, TMIGD2, TMPO, TMSB10, TMX2, TNFAIP3, TNFSF10, TNK2, TNKS2, TNRC6C, TOE1, TOX, TPGS1, TPK1, TRADD, TRAF4, TRAPPC1, TRAPPC10, TRAPPC3L, TRIM38, TRIM5, TRIP11, TRIR, TRMO, TRMT10B, TRMT112, TRMT1L, TRNT1, TSC22D1, TSHZ1, TSPYL1, TSPYL4, TSR3, TTC17, TUBB2A, TXNL4A, TYMP, UBE2B, UBE2D1, UBE2F, UBE2W, UBE2Z, UBL5, UBN1, UBR2, UBXN2A, UIMC1, UNKL, UPF1, UPF2, UQCC2, UQCC5, UQCR10, UQCR11, UQCRQ, USF2, USP10, USP12, USP18, USP33, USP36, USP42, UTP15, UTRN, VAMP2, VAPA, VCPKMT, VIPR2, VPS37B, WDPCP, WDR27, WDR47, WDSUB1, WHRN, WIPF1, XAF1, XIAP, XPO1, XPO6, XRN1, YBX1, YEATS2, YLPM1, YME1L1, YPEL1, YPEL2, YPEL5, YWHAH, YWHAZ, ZBED8L, ZBTB1, ZBTB21, ZBTB35, ZBTB43, ZBTB44, ZC3H11A, ZC3H12A, ZC3H6, ZC3H7A, ZC3H7B, ZCRB1, ZEB2, ZFAND2A, ZFAND3, ZFP30, ZFP36, ZFP36L2, ZFP82, ZFX, ZFYVE26, ZKSCAN5, ZNF121, ZNF134, ZNF136, ZNF14, ZNF143, ZNF16, ZNF202, ZNF207, ZNF217, ZNF224, ZNF280B, ZNF292, ZNF317, ZNF322, ZNF326, ZNF331, ZNF335, ZNF350, ZNF394, ZNF397, ZNF408, ZNF429, ZNF430, ZNF431, ZNF460, ZNF524, ZNF540, ZNF564, ZNF571, ZNF592, ZNF644, ZNF654, ZNF689, ZNF791, ZNF808, ZNF83, ZNF830, ZNF836, ZNF841, ZNF891, ZNF92, ZNRD2, ZRSR2, ZSWIM6
Column: 13059_2024_3237_MOESM3_ESM.xlsx-Table_S7-Mixed_TDEseq-Table_S7_Real_data_4_temporal_expression_gene_list

Genes (231): ABI3, ACAT2, ACTR3, ADGRG1, ADRB2, AMFR, ANXA2, APOBEC3C, ARID5B, ARPC1B, ARSG, ATG9A, ATP5F1A, AXL, B4GALT1, BIN1, CALR, CAST, CCDC88B, CCL4L2, CCNI, CD160, CD247, CD300A, CD74, CDIP1, CDK2AP2, CDKN1B, CFL1, CHCHD10, CHCHD2, CHST12, CHURC1, CLDN11, CLIC1, CNOT7, CORO1A, CRIP1, CX3CR1, CYB5B, CYBA, CYC1, DAAM1, DDX1, DENND2D, DNAJC15, DNMT3A, DUSP1, EEF1A1, EEF1G, EEF2, EIF1, EIF4B, EMP3, EWSR1, FASLG, FBXO22, FCMR, FGF23, FGR, FHL3, FIBP, FLNA, FOS, GBP4, GLG1, GPAA1, GZMM, HIGD2A, HNRNPA1, HSPA4, HSPA8, ID2, IFIT2, IFIT3, IFITM1, IFITM2, IGFBP7, IL27RA, IL2RB, IL2RG, ILK, IRF1, ISG15, ITGAX, ITGB2, JAK1, JUN, KAT7, KCTD10, KPNB1, LAIR2, LBH, LCP1, LGALS1, LIMD2, LIN7C, LITAF, LSP1, MSN, MT-CO1, MT-CO2, MT-CO3, MT-CYB, MT-ND3, MT-ND4, MT-ND4L, MT-ND5, MT-ND6, MTA2, MTSS1, MVP, MYO10, MYO1G, MYOM2, NDUFA11, NHERF1, NRROS, NUDT22, OASL, PCBP2, PDCD2, PDGFA, PDIA3, PFN1, PLAAT4, PLAC8, PLEK, PLEKHF1, PPP1CA, PPP1R18, PRF1, PRRT2, PRSS23, PSMA5, PSMB10, PSMB8, PTGDS, PTGR3, PTPN6, PTPRC, PTPRCAP, PYCARD, RAB37, RAB5C, RABEP1, RAC2, RBM3, RGS3, RHOC, RNASEK, RNF213, RNF7, RPL10A, RPL13, RPL15, RPL17, RPL18, RPL19, RPL23A, RPL26, RPL29, RPL3, RPL30, RPL32, RPL34, RPL36A, RPL39, RPL4, RPL41, RPL5, RPL7A, RPS10, RPS12, RPS14, RPS15A, RPS16, RPS19, RPS2, RPS21, RPS23, RPS26, RPS27, RPS27A, RPS28, RPS29, RPS3, RPS3A, RPS4X, RPS6, RPS8, RPS9, RTRAF, S100A11, S100B, S1PR1, S1PR5, SCYL3, SDC3, SF3B4, SH2D1B, SPN, SPON2, SSH1, STARD3NL, STX12, TMBIM4, TNFAIP3, TNFRSF1A, TNFSF13B, TOMM7, TPT1, TRIM11, TSC22D3, TUBB, TWF2, TYROBP, UBA52, UBXN6, UCP2, UTP11, VIM, WAS, WDR13, YBX1, YWHAB, ZAP70, ZFP36L1, ZFP36L2, ZNF688, ZYX
Column: 13059_2024_3237_MOESM3_ESM.xlsx-Table_S7-tradeSeq-Table_S7_Real_data_4_temporal_expression_gene_list

Paper: PMC11020788 (part 2 of 3)
